Paper: PMC9157284
Source: Rummagene, which extracts columns of genes from supplementary tables. Genes are given as human symbols even where the study used another organism, and not in the table's order.

Column: 5204831.f2.docx-0-Necroptosis-linked_genes
Caption: Supplementary Table S2: summary of 159 necroptosis-associated genes  Click here for additional data file
Genes (159): H2AC11, IL1B, IFNA1, IFNG, PARP1, IL33, SLC25A5, TNFAIP3, TRPM7, IRF9, IFNA8, JAK2, MAPK9, PLA2G4D, TNFRSF10B, IFNA10, CHMP3, FTH1, MAPK10, STAT5A, FASLG, MACROH2A1, TICAM2, VPS4B, PYCARD, FADD, PLA2G4B, JAK1, BAX, BIRC3, IFNA13, IFNA14, H2AC21, H2AB2, STAT5B, H2AZ2, HSP90AB1, PYGB, H2AJ, CHMP6, TRAF5, CHMP1A, IFNGR1, CAMK2B, JAK3, H2AC16, RNF103-CHMP3, ZBP1, H2AZ1, CHMP4B, HMGB1, CFLAR, CHMP5, CHMP2A, VDAC2, PPIA, IFNA17, GLUD1, RIPK1, BIRC2, H2AC15, RBCK1, SLC25A4, PPID, H2AC18, VPS4A, XIAP, H2AX, CAMK2D, HSP90AA1, H2AC7, IFNGR2, EIF2AK2, PLA2G4C, IL1A, H2AC20, IFNA2, CASP8, VDAC1, H2AC13, CAPN1, JMJD7-PLA2G4B, SPATA2L, STAT4, MAPK8, PLA2G4E, GLUL, H2AC19, TNFSF10, ALOX15, CHMP1B, TLR4, TLR3, MACROH2A2, USP21, TICAM1, TRAF2, IFNA5, TRADD, PYGL, IFNB1, STAT6, IFNA4, RNF31, TNFRSF1A, VDAC3, RIPK3, SMPD1, H2AC17, TNFRSF10A, IFNA6, SLC25A6, SPATA2, SHARPIN, TNF, SLC25A31, CAPN2, CHMP2B, H2AB3, STAT2, CHMP7, PGAM5, H2AB1, GLUD2, FAF1, AIFM1, H2AC4, IFNAR1, CASP1, H2AC25, IFNA16, CYLD, CYBB, IFNAR2, CHMP4C, CAMK2A, BCL2, PYGM, DNM1L, TYK2, H2AC6, IFNA21, NLRP3, STAT3, FAS, SQSTM1, IFNA7, BID, H2AC8, PLA2G4F, MLKL, H2AC14, H2AC12, FTL, STAT1, CAMK2G, H2AC1, CHMP4A, PLA2G4A
